Paper: PMC12273447
Gene lists read by software from the paper's tables and supplementary files (Rummagene). Names were converted to human gene symbols, whatever the organism studied; row order is not kept.

Column: fonc-15-1596460.nxml-Table_1-CLDN
Genes (13): CLDN1, CLDN10, CLDN11, CLDN12, CLDN2, CLDN20, CLDN3, CLDN4, CLDN5, CLDN6, CLDN7, CLDN8, CLDN9
